Paper: PMC8442392
Gene lists read by software from the paper's tables and supplementary files (Rummagene). Names were converted to human gene symbols, whatever the organism studied; row order is not kept.

Column: 12872_2021_2217_MOESM1_ESM.xlsx-Sheet1-Unnamed_4
Caption: found to be significantly differentially expressed (|logFC|-value > 2.0, P-value < 0.05) (Additional file **1**)  Additional file 1.Table 1 Differentially expressed circRNAs between the TOF group and the healthy control group
Genes (191): ZNF148, SNAPC4, TMEM165, FLVCR1, SLC25A26, FAM120B, PPP2R5A, PSME3IP1, MATR3, WDR27, FADS1, IGF1R, MPDZ, PLXNC1, STK32C, COL1A2, MAST4, MIB1, ZEB1, ACOT7, YY1AP1, DDX17, ANK1, RER1, MYCBP2, CARNMT1, NRBP2, GMDS, SNX9, KLHDC1, PLEKHM3, ARHGAP12, PDE3A, OXNAD1, NASP, RAD54L2, FBXW4, FADS2, TMEM245, DENND1B, RHBDD1, CSRP1, MLYCD, HERC1, FLNA, HOMER1, TULP4, NPLOC4, SEMA3C, ARHGEF12, AHNAK2, SAMD3, CNTLN, CARM1, CELF1, SETD3, KLRG2, ABCC1, LMNB2, PHC1, G6PC3, ACP6, PDIA5, CRY1, DCBLD2, HYCC1, MDH2, PABPN1, TLK2, SUGP2, SFMBT2, GSK3B, RICTOR, N4BP2L2, PROM1, FHL2, ACER2, COL1A1, GREB1L, POLR2A, FBXL4, BCLAF1, PGPEP1, SIRT5, C12orf75, VWA8, RACGAP1, NEURL4, MAPKAPK2, CEP83, CHST15, H1-3, ANO2, MLH3, FABP6, ZNF280D, ATP6V1C1, MAP4, PDE7B, SLC8A1, DPP3, SCAF8, EPSTI1, MTR, IRAK3, LYPLAL1, THOP1, SAMD8, TAF4B, MINDY3, CHD1L, BTBD10, PINK1, SKI, TBCEL, CNOT1, PDK1, PCCA, ABCA3, NUSAP1, PLEKHA7, NSFL1C, HIF3A, KRT15, DDX6, PPP4R1, NID1, CLIP4, RHOBTB3, SREBF2, NDE1, SLC22A23, CFL1, PAK1, NMRAL1, TMTC1, ZNF367, FOCAD, PTK2, TDRD3, PIGQ, CWF19L1, BACE2, OSBPL5, SP100, OXCT1, FBXL7, PDE1C, RYR2, ACTR2, AURKB, LARGE1, EEF2, KIAA1328, AFF3, H1-2, ROR1, HSDL2, ANO5, KLHL24, ESYT2, RPH3AL, SLC35F5, APOOL, ATP2A1, FAM107B, FGGY, MAP3K5, CATSPERT, DHX33, CLEC16A, PGS1, RPL7A, NRF1, EDEM2, SMG6, UBR5, TRPM7, ADAMTS6, PRRC2B, LRRC61, OMA1, ARHGAP10, EXOC6B, SCAP, TMSB4X, ZBTB20, OSBPL10, TRAM2, DNMBP, S100A16

Column: 12872_2021_2217_MOESM2_ESM.xlsx-Sheet1-Unnamed_3
Caption: To predict the key target mRNAs, we further uploaded the abovementioned **2**  Additional file 2.Table 2 ceRNA regulatory modules
Genes (34): PKNOX2, SMYD1, PLPP3, GIPC1, AGO2, DDX3X, NLN, KDM4B, VPS4A, CYLD, HIF1A, GPCPD1, PPP2R2A, NFIB, HEYL, SPRED1, PGPEP1, PODXL, KIF21B, ZNF207, PEG10, SHISA6, PTP4A1, HMGA2, PLXND1, SURF4, APH1A, SRF, PSMF1, CCNL1, TAF9B, RNF11, DDR1, KREMEN1
